Paper: PMC5148066
Source: Rummagene, which extracts columns of genes from supplementary tables. Genes are given as human symbols even where the study used another organism, and not in the table's order.

Column: pone.0168007.s008.docx-0-Chemokines
Caption: the affinity and kinetics of thirteen murine chemokines were determined using an SPR assay (**S1 Table**)  Binding affinity and kinetics of the BPSV-CBP to murine chemokines tested by the SPR assay.(NB = no binding, NM = non-measurable binding).(DOCX)  Click here for additional data file
Genes (13): CCL19 CCL2 CCL21 CCL22 CCL3 CCL5 CX3CL1 CXCL1 CXCL10 CXCL12 CXCL2 PF4 XCL1
